Paper: PMC11754086 (part 1 of 4)
Gene lists read by software from the paper's tables and supplementary files (Rummagene). Names were converted to human gene symbols, whatever the organism studied; row order is not kept.

Column: mmc1.pdf-0-GK
Genes (11): AQP9 CD247 CD8A CD8B GZMB IL7R NKG7 NRXN1 S100B TREM1 XKR4

Column: mmc4.xlsx-Basal_SN_DEGs-Gene
Genes (14): ASS1 CDH26 DLC1 ENTREP2 LAMB1 MUC20 MUC4 MVD NKAIN3 PADI1 PLAT RUNX2 S100A4 SYNE1

Column: mmc4.xlsx-Intermediate_SN_DEGs-Gene
Genes (177): A2ML1 ABCA13 ABCA6 ACSS3 ADAMTS17 ADGRL2 ADTRP AKAP12 AKT3 ALDH3B2 ANK2 ANKFN1 ANXA9 ARHGAP40 ATP10B ATP11A BAMBI BASP1 BCL2 BMP7 C8orf34 CACNA1C CAPN5 CCDC169 CCL15 CD24 CD4 CDH26 CLDN23 COL17A1 COL27A1 CPAMD8 CPM CSF2RA CTNND2 CTTNBP2 CXCL17 CYP4F22 CYP4F8 DAB2 DCDC2 DCLK2 DHCR24 DOCK3 DPP10 EFNB2 EML1 ENC1 ENTREP2 ERP27 EYA4 FAM169A FAXDC2 FBN2 FBXW10B FHOD3 FIGN FOXP2 FREM2 FRMD4B FRMPD4 GADD45B GDA GDF7 GDPD3 GINS3 GLIS3 GNA14 GPR137C GPR78 GPT2 GRHL3 HEG1 HOPX HS3ST6 HSPB8 IL1RN IL36R KALRN KCNC3 KCND2 KCNS3 KIFC3 KLHDC7A KRT18 KRT20 KRT23 KSR2 LAMA3 LAMB1 LEAP2 LFNG LPCAT1 LSAMP MARCKSL1 MB21D2 MEGF6 MYO3B NAV2 NAV3 NCKAP5 NDRG4 NLGN4X NOSTRIN OR10H1 PALM3 PCSK6 PDE10A PDZD2 PHACTR1 PIGR PKD1L1 PLCE1 PREX2 PRTG PTPRN2 PTPRQ RAP1GAP RARRES1 REEP6 RGS17 RHOV RND3 RNF150 S100A2 SCN9A SCNN1B SCNN1G SCUBE2 SEMA6A SGSM1 SH3KBP1 SH3TC2 SHH SLC22A23 SLC25A43 SLC2A6 SLC52A3 SLC7A2 SLC9A4 SNTB1 SOCS2 SOHLH2 SPOCK3 SPTSSB STBD1 SYT16 SYTL5 TBX2 TDO2 TEKT5 TG THBS2 TM7SF2 TMEM147 TMEM64 TMEM97 TMPRSS2 TNFRSF12A TNS1 TRIM16 TRMT9B TTC9 UBE2E2 UNC13D UPK1A UPK1B UPK2 UPK3A UPK3B UPP1 VAMP5 VGLL1 WWC1 XYLT1 ZBTB16 ZNF750

Column: mmc4.xlsx-Umbrella_SN_DEGs-Gene
Genes (301): A2ML1 ABCA13 ABCA6 ABCC3 ACSS3 ADAM8 ADAMTS17 ADTRP AGBL4 AKAP12 AKT3 ALDH3B2 ANK2 ANKFN1 ANKS1B ANXA3 ANXA9 ARHGAP15 ARHGAP40 ARHGAP6 ARNT2 ASAP2 ATP10B ATP11A AUTS2 AVPI1 AXDND1 BAMBI BASP1 BCL2 BICC1 BMP7 C1QTNF6 CACHD1 CACNA1C CAPN5 CASR CCDC169 CCDC198 CCL15 CD24 CDH26 CERS3 CHST9 CLCA4 CLDN23 CLMB CNTNAP5 COL17A1 COL18A1 COL27A1 COL4A3 COL4A4 COL4A5 COL4A6 CPAMD8 CPM CPNE4 CPNE8 CRACR2A CSF2RA CTNNA3 CTNND2 CTTNBP2 CXCL17 CYP4F22 CYP4F8 DAB2 DCDC2 DCLK2 DCLK3 DHCR24 DHRS3 DOCK3 DPP10 EFCAB5 EFNB2 EIF4EBP1 ELOVL6 EMB EML1 EMX2 ENC1 ENGASE ENOX1 ERP27 ERV3-1 ETS2 EVA1C EYA4 FAM169A FASN FBN2 FBXW10B FCRLB FHOD3 FIGN FMNL2 FOXP2 FREM1 FREM2 FRMD4B FRMD6 FRMPD4 FSTL4 FUT3 GABBR2 GABRE GADD45B GARIN1A GAS7 GDA GDF7 GDPD3 GFOD2 GINS3 GJB6 GLIS3 GNA14 GNAI1 GPR137C GPR78 GPT2 GRHL3 GRK3 HMGCS2 HOPX HOXA3 HS3ST6 HSPB8 IL1RAPL2 IL1RN IL36R IRF5 ITGA6 KALRN KCNC3 KCND2 KCND3 KCNIP4 KCNS3 KCTD1 KHDRBS3 KIF5C KIFC3 KLHDC7A KRABD3 KRT13 KRT18 KRT20 KRT23 KRT86 KSR2 LAMA3 LAMA5 LAMB1 LCP1 LEAP2 LFNG LPAR1 LPCAT1 LSAMP MAPT MARCKSL1 MARVELD3 MB21D2 MCC METRNL MGAT1 MICAL1 MVB12B MYEF2 MYO3B NAV2 NAV3 NCKAP5 NDRG2 NFE2L3 NOSTRIN NQO1 NRP1 NXN OR10H1 PALM3 PCDH7 PCSK6 PDE10A PDLIM2 PDZD2 PELI2 PHACTR1 PIGR PITPNC1 PKD1L1 PKD2 PKHD1 PLCE1 PLXDC2 PMP22 PRDM16 PREX2 PRKAR2B PRKCB PROM1 PRTG PSCA PTK7 PTN PTPRN2 PTPRQ PVALB PXMP4 QSOX1 RALBP1 RAP1GAP RAPGEF4 RARRES1 RBBP8NL REEP6 RGS17 RHOV RND3 RNF150 ROR2 SBSPON SCN9A SCNN1B SCNN1G SCUBE2 SEMA6A SERTAD1 SGK2 SGSM1 SH3KBP1 SH3TC2 SHH SLC22A23 SLC24A3 SLC25A43 SLC26A5 SLC2A6 SLC30A2 SLC4A4 SLC52A3 SLC7A2 SLC9A4 SMCO4 SNTB1 SOCS2 SOHLH2 SPINK1 SPOCK3 SPTSSB ST6GALNAC2 STBD1 SYT16 SYTL5 TBX2 TDO2 TDRD5 TEKT5 TG THBS2 TIGAR TIMP3 TM7SF2 TMEM147 TMEM64 TMEM97 TMPRSS2 TMPRSS4 TNFRSF12A TNFRSF1B TP63 TRIB1 TRIM16 TRIM31 TRIM6 TRMT9B TSLIG3A TTC9 UBE2E2 UCP2 UNC13D UPK1A UPK1B UPK2 UPK3A UPK3B UPP1 VAMP5 VGLL1 VGLL3 VWA1 WWC1 XYLT1 ZBTB16 ZNF117 ZNF676 ZNF750 ZNHIT6

Column: mmc4.xlsx-Monocyte_SN_DEGs-Gene
Genes (60): ACKR3 ADGRE2 AFMID AMPD2 AREG ATP1B3 BASP1 CAMKK1 CD86 CD93 CD96 CHST15 CIITA COL23A1 CREB5 CSF2RA CTTNBP2NL CYRIA EMILIN2 EPB41L3 FCN1 FGR FPR1 HLA-DRA HLA-DRB1 HRH2 IL1R2 ITK LDLRAD3 LRRK2 NAMPT NFIL3 NLRP3 NR4A2 PARP8 PID1 PLAUR PLSCR1 PRAM1 PTPRE RGS2 RTN1 SAMSN1 SAT1 SDC2 SH3PXD2B SH3TC1 SKAP1 SLC43A2 SLC66A2 SLFN12L SULF2 TBC1D8 THBS1 TLR2 TMEM170B TYMP UPP1 VCAN VCL

Column: mmc4.xlsx-Macrophage_SN_DEGs-Gene
Genes (458): ABCA1 ABCA6 ABCA9 ABCB1 ABLIM3 ACAP1 ADAMTS17 ADAMTS2 ADAP2 ADGRA3 ADORA3 AGFG1 AKNA AKT3 ALDH1A1 ANK3 ANKRD28 ANXA6 AP1B1 AP2A2 APBA2 AREG ARHGAP15 ARHGAP22 ARHGAP24 ARHGEF10L ARHGEF3 ARID3A ARMC2 ATP10A ATP2A3 ATP6V0A2 ATP8A1 ATP8B2 ATP8B4 ATXN1 AUTS2 B4GALT5 BACH2 BCAT1 BCL11B BCL2 BLVRA BLVRB BTG1 BTN3A1 C1QA C1QB C1QC CABLES1 CALCRL CAMK4 CARD11 CASK CASP8 CATSPERB CBFA2T3 CBLB CCDC141 CCDC149 CCDC170 CCDC88C CCL5 CCND3 CCSER2 CD14 CD163 CD163L1 CD2 CD209 CD226 CD247 CD3E CD6 CD68 CD69 CD8A CD96 CEP120 CEP85L CERS4 CHID1 CLDND1 CLIC2 CLIC5 CMC2 CMKLR1 CNOT6L COLEC12 CPED1 CPNE2 CPNE8 CR1 CRACR2A CREG1 CRYBG1 CTSB CTSZ CXCR4 CYBB CYFIP2 CYTIP DAAM2 DAB2 DAPK2 DEPTOR DERA DGKA DIPK1A DMXL2 DNAAF9 DNM1 DOCK1 DOCK10 DOCK9 DRAM1 DYNLT1 EDA EEF2K EEIG1 EEPD1 EGFL7 EHD4 EIF4E3 ELOVL6 EML4 EMP1 EPB41 EPS8 ERN1 ESR1 ETS1 ETV5 EVI5 EVL F13A1 FAH FAM20A FARP1 FBXO32 FCER1G FCGR2B FCGRT FCMR FES FGD6 FGF13 FGL2 FIRRM FMNL2 FOLR2 FRMD4B FYN GAS7 GASK1B GLMP GNG12 GOLGA8B GPR171 GPR34 GRAP2 GRK3 HCK HDAC9 HK3 HLA-F HRH1 ICA1 IFI30 IGFBP4 IGSF21 IKZF1 IKZF3 IL18R1 IL6R IL7R INPP4B IPCEF1 ISG20 ITGA1 ITGA4 ITGAL ITGAM ITGB5 ITK ITPKB ITPR1 ITSN1 JAML JDP2 KCNE1 KHDRBS2 KLF12 KLF7 KLRK1 LCK LEPROTL1 LGMN LHFPL6 LILRB5 LINC02798 LPIN1 LRP1 LRRC8C LYVE1 MACROH2A1 MAF MAFB MALT1 MAN1A1 MARCO MCOLN1 MCOLN2 MCTP2 ME1 MEF2C MERTK METRNL MFSD6 MPEG1 MPP1 MPP7 MPPED2 MRC1 MS4A4A MS4A6A MS4A7 MSI2 MSN MTSS1 MYH9 MYO5A MYO7A NAP1L4 NAV2 NBPF14 NCALD NCK2 NEURL2 NIBAN1 NINJ1 NLN NLRC3 NLRC5 NMT2 NOL4L NPC1 NPC2 NPL NRP1 NRP2 NSFL1C NUP210 OFD1 OPHN1 OPTN OXCT1 OXNAD1 P2RY14 P2RY6 PAPSS2 PARP8 PATJ PBX4 PCGF5 PCID2 PCNX1 PCNX2 PDE2A PDE3B PDE7A PDE7B PDGFC PEAK1 PEPD PGD PIK3AP1 PIK3IP1 PIK3R3 PIP4K2A PITPNC1 PLCB1 PLEK PLEKHG5 PLEKHO2 PLTP PLXNA2 PLXND1 PMP22 PPP1R16B PPP1R2 PPP2R2B PRKCH PRKCQ PRKCZ PTPN18 PTPN22 PTPN4 PYHIN1 RAB27A RABGAP1L RASAL3 RASGRF2 RASGRP1 RBM47 RBPJ RCAN1 RCAN3 RCN3 REPS2 RESF1 RETREG1 RGL1 RGMA RGS1 RHOBTB1 RHOH RHOU RIPOR2 RNASE1 RNASET2 RNF135 RNF144A RNF150 RNF157 RNF19A RORA RPH3AL RPS6KA2 RRAS2 RUBCNL RUNX2 RUNX3 RYR1 S100A8 S100A9 SARAF SCARB1 SCML4 SCN9A SDC3 SEL1L3 SELENOP SEMA4D SFXN1 SH2B3 SH3RF3 SHE SHMT1 SHTN1 SIDT1 SIGLEC1 SIGLEC9 SIRPB2 SKAP1 SLAMF6 SLC12A7 SLC15A2 SLC1A3 SLC22A23 SLC2A9 SLC37A2 SLC38A1 SLC38A12 SLC38A6 SLC40A1 SLC44A2 SLC7A7 SLC7A8 SLC9A9 SLCO2B1 SLFN12L SLFN5 SNCA SORL1 SP140 SP4 SPATA13 SPATS2L SPEF2 SPI1 SPOCK2 SPON2 SPRED1 SPTAN1 SRGAP2 SRGAP2C ST8SIA1 STAB1 STARD13 STARD8 STAT4 STK17A STK32B STK39 STON2 STRBP SYK SYNE2 SYT1 SYTL2 SYTL3 TARS3 TBC1D16 TC2N TCF4 TCN2 TGFBI THEMIS THRB TIPARP TLR4 TMEM131L TMEM156 TMEM236 TNFAIP2 TNFRSF21 TNFSF13 TNFSF8 TNIK TNRC6C TNS1 TNS3 TOX TPD52 TRAF3IP3 TRERF1 TSHZ3 TSPAN4 TSPAN5 TTC39B TTC39C TTN TTYH3 TVP23C TXK UACA VNN2 VPS37C VSIG4 WDFY3 WDR36 WLS XYLT1 YPEL1 ZAP70 ZBTB25 ZBTB38 ZC3H6 ZC3HAV1 ZEB1 ZEB2 ZFHX3 ZFYVE28 ZHX2 ZMIZ1 ZNF827 ZNF831

Column: mmc4.xlsx-T-Cell_SN_DEGs-Gene
Genes (925): ABCA1 ABCA6 ABCB1 ABLIM1 ACAP1 ACER3 ACSL1 ADAM19 ADAM28 ADAM9 ADAMTS17 ADAMTS2 ADAP2 ADGRA3 ADGRE2 ADGRG6 AFF3 AGAP1 AGAP3 AGFG1 AK9 AKNA AKT3 ALOX5 ANK3 ANKRD28 ANKRD36C ANKS1A ANPEP ANXA6 AP1B1 AP2A2 APBA1 APBA2 APLP2 APP ARAP1 ARHGAP15 ARHGAP18 ARHGAP21 ARHGAP22 ARHGAP24 ARHGAP31 ARHGAP35 ARHGAP6 ARHGAP8 ARHGEF10L ARHGEF11 ARHGEF3 ARID3A ARRB1 ARRDC3 ASAH1 ATG7 ATOSA ATP10A ATP2A3 ATP6V0A1 ATP6V0C ATP8A1 ATP8B2 ATP8B4 ATXN1 AXL BACH2 BASP1 BCAS4 BCAT1 BCL11B BCL2 BLMH BLVRA BLVRB BMP2K BNC2 BRI3 BTBD2 BTG1 BTN3A1 C1QA C1QB C1QC C1orf162 C3AR1 C5AR1 C5AR2 CABLES1 CALCRL CALR CAMK4 CAMSAP2 CARD11 CARNMT1 CASK CASP8 CATSPERB CBFA2T3 CBLB CCDC141 CCDC149 CCDC170 CCDC88A CCDC88C CCL5 CCND3 CCSER2 CD14 CD163 CD163L1 CD2 CD209 CD226 CD247 CD302 CD3D CD3E CD3G CD4 CD6 CD68 CD69 CD74 CD86 CD8A CD96 CDC14A CDC42BPB CDC42SE2 CDKN1B CEBPB CEBPD CEP120 CEP170 CEP85L CERS4 CFAP299 CHKA CHST12 CHST15 CLDND1 CLEC10A CLEC12A CLEC2D CLEC7A CLIC2 CLIC5 CLN8 CLTA CMC2 CMKLR1 CNOT6L CNTLN COLEC12 COLGALT1 CORO1C CORO2A CPEB4 CPED1 CPM CPNE8 CPPED1 CPT1A CPVL CR1 CRACR2A CREG1 CROCC CRYBG1 CRYBG3 CSF1R CSF2RA CSF3R CSGALNACT1 CST3 CTBP2 CTDSPL CTNNA1 CTNND1 CTSB CTSD CTSL CTSS CTSZ CTTNBP2 CTTNBP2NL CUEDC1 CXCR4 CYBB CYBRD1 CYFIP1 CYFIP2 CYRIA CYTIP DAAM2 DAB2 DAGLB DAPK1 DAPK2 DDX3Y DENND1A DENND1C DENND2D DENND3 DENND4B DENND5A DEPTOR DERA DGKA DGKE DIP2B DIP2C DIPK1A DISP1 DMXL2 DNAAF9 DNAJC5 DNHD1 DNM1 DNMBP DOCK1 DOCK10 DOCK4 DOCK5 DOCK7 DOCK9 DOP1B DOT1L DPH6 DRAM1 DST DTNA DUSP1 DUSP16 DUSP2 DYNLT1 EAF2 EDA EEF2K EEIG1 EEIG2 EEPD1 EHBP1L1 EHD4 EIF2AK4 EIF4E3 EIF4G3 ELF2 ELK3 ELL ELL2 ELOVL6 EMILIN2 EML4 EMP1 ENTPD1 EPB41 EPB41L1 EPB41L2 EPB41L3 EPN1 EPS8 ERAP2 ERN1 ESR1 ETS1 ETS2 ETV5 EVI5 EVL EXT1 F13A1 F2R FAH FAM110B FAM13A FAM20A FAM20C FAM53B FBXO32 FCER1G FCGR2A FCGR2B FCGR3A FCGRT FCHO2 FCHSD2 FCMR FES FGD2 FGD4 FGD6 FGF13 FGL2 FGR FHIT FLVCR2 FMN1 FMNL2 FNIP2 FOLR2 FOS FOXO1 FPR3 FRMD4A FRMD4B FTCDNL1 FYCO1 FYN GAA GAB1 GAB2 GALNT10 GAS6 GAS7 GASK1B GCA GCNT2 GDAP1 GFOD1 GFRA2 GLCCI1 GLUL GMCL1 GMDS GNAO1 GNB4 GOLGA8A GOLGA8B GOLIM4 GPNMB GPR171 GPR174 GPR183 GPR34 GRAMD4 GRAP2 GRB2 GRINA GRK3 GRN GSAP GSN HABP4 HAVCR2 HCK HDAC9 HEATR3 HEATR5A HELB HERC5 HEXB HIVEP2 HLA-DRA HLA-DRB1 HLA-F HMCES HMOX2 HNMT HRH1 HS1BP3 HS6ST1 ICA1 IFI30 IFITM3 IFNGR2 IGSF21 IKZF1 IKZF3 IL13RA1 IL15 IL18 IL32 IL6R IL6ST IL7R INPP4B INSR IPCEF1 IPMK IRAK3 IRS2 ISG20 ITGA1 ITGA4 ITGA6 ITGA9 ITGAE ITGAL ITGAM ITGB5 ITK ITPKB ITSN1 JAKMIP2 JAML JARID2 JDP2 KAT6B KATNAL1 KCNE1 KCNMA1 KCNQ1 KCTD12 KHDRBS2 KIAA1671 KIF13A KIF21A KIF21B KIF2A KIF5C KLF12 KLF7 KLRC4 KLRK1 KPNA5 KYNU LANCL1 LAPTM5 LCK LDLRAD4 LDLRAP1 LEF1 LEPROTL1 LGMN LHFPL2 LHFPL6 LILRB2 LILRB5 LIMD1 LINC02798 LMNA LNPEP LOXL3 LPAR1 LPIN1 LPXN LRIG1 LRMDA LRP1 LRRC8C LRRK1 LRRK2 LY9 LYN LYVE1 LYZ MACROH2A1 MAF MAFB MALT1 MAML3 MAN1A1 MANBA MAP3K8 MARCO MAT2A MBNL1 MCOLN1 MCOLN2 MCTP1 MCUB ME1 MEF2A MEF2C MERTK METRNL METTL9 MFSD1 MFSD6 MGAT1 MGAT4A MITF MKNK1 MLLT3 MOB3A MOB3B MPEG1 MPHOSPH9 MPP1 MPP7 MPPED2 MPZL3 MRC1 MS4A4A MS4A4E MS4A6A MS4A7 MSI2 MSN MSR1 MTMR1 MTSS1 MYBL1 MYH9 MYO5A MYO7A MYOF N4BP2 NADK NAIP NAMPT NAP1L4 NAV2 NBEA NBPF14 NCALD NCEH1 NCF2 NCF4 NCK2 NCOR2 NECTIN3 NEK3 NEK6 NELL2 NFAM1 NFIC NHSL1 NIBAN1 NIN NINJ1 NIPAL3 NLN NLRC3 NLRC5 NMT2 NOL4L NOTCH2 NPC1 NPC2 NPL NR3C2 NR6A1 NRP1 NRP2 NSFL1C NT5DC1 NUGGC NUP210 OBSCN ODF2L OFD1 OGT OPHN1 OPTN OSBPL11 OSBPL1A OXCT1 OXNAD1 P2RY12 P2RY14 PACS1 PAK1 PAPSS2 PARP8 PARVB PATJ PBX4 PBXIP1 PCGF5 PCID2 PCNX1 PCNX2 PCSK7 PCTP PDCD4 PDE3B PDE7A PDE7B PDGFC PDK4 PEAK1 PELI1 PEPD PFKFB3 PGD PHACTR1 PHC2 PHF10 PID1 PIGX PIK3AP1 PIK3IP1 PIP4K2A PITPNC1 PLA2G4A PLAG1 PLCB1 PLCG1 PLD3 PLEK PLEKHG5 PLEKHO2 PLSCR1 PLTP PLXDC2 PLXNA2 PLXNB2 PLXND1 PMP22 PPARGC1B PPFIBP2 PPM1D PPM1K PPM1L PPP1R16B PPP1R2 PPP2R2B PRDM1 PRKCH PRKCQ PRKCZ PSAP PSD3 PSIP1 PSTPIP2 PTAFR PTGER4 PTK2 PTPN18 PTPN22 PTPN4 PTPN7 PTPRE PYGL PYHIN1 QKI RAB11FIP3 RAB11FIP4 RAB20 RAB27A RAB31 RABGAP1L RAP1GAP2 RAPGEF5 RAPH1 RASAL2 RASAL3 RASGRF2 RASGRP1 RASSF2 RASSF4 RBL2 RBM47 RBMS2 RBPJ RCAN1 RCAN3 RCN3 REPS2 RESF1 RETREG1 RFTN1 RGL1 RGS2 RHBDF2 RHOB RHOBTB1 RHOH RHOQ RIN2 RIPOR1 RIPOR2 RNASE1 RNASET2 RNF125 RNF13 RNF130 RNF135 RNF144A RNF144B RNF150 RNF157 RNF19A RNF217 RORA RPH3AL RPS6KA2 RPS6KA3 RRAS2 RRBP1 RTN1 RUBCNL RUNX2 RUNX3 RXRA RYR1 S100A8 S100A9 SAMD12 SAMD3 SARAF SAT1 SATB1 SBF2 SCAMP2 SCARB1 SCARB2 SCIMP SCML4 SCN9A SDC2 SDCCAG8 SEC14L1 SEL1L3 SELENOP SEMA4D SEMA6A SERINC5 SERPINB6 SESTD1 SFI1 SFXN1 SGPP1 SH2B3 SH3BP5 SH3PXD2B SH3RF3 SH3TC1 SHMT1 SHTN1 SIDT1 SIGLEC1 SIGLEC9 SIPA1L2 SIRPA SIRPB2 SKAP1 SKAP2 SLA2 SLAMF1 SLAMF6 SLC11A1 SLC12A7 SLC15A2 SLC16A3 SLC16A7 SLC1A3 SLC2A9 SLC36A1 SLC38A1 SLC38A12 SLC38A6 SLC43A2 SLC44A2 SLC45A4 SLC49A4 SLC4A7 SLC66A2 SLC7A5 SLC7A7 SLC7A8 SLC8A1 SLC9A9 SLCO2B1 SLFN12L SLFN5 SMAD3 SMAD7 SMARCA2 SNCA SNTB2 SNTG2 SNX24 SNX29 SNX8 SNX9 SORL1 SORT1 SP140 SP4 SPATA13 SPATS2L SPEF2 SPI1 SPIRE1 SPOCK2 SPON2 SPRED1 SPRED2 SPTAN1 SPTLC2 SRGAP1 SRGAP2 SRGAP2B SRGAP2C ST3GAL6 ST8SIA1 STAB1 STAMBPL1 STARD13 STARD8 STAT4 STK17A STK3 STK32B STK39 STK4 STON2 STRBP STX7 SUN2 SUSD6 SWAP70 SYK SYNE2 SYNE3 SYT1 SYTL2 SYTL3 TARS3 TBC1D12 TBC1D14 TBC1D16 TBC1D2 TBC1D4 TBC1D9 TBXAS1 TC2N TCF4 TCF7 TCN2 TDP1 TESPA1 TET2 TET3 TFEC TFRC TG TGFBI THBS1 THEMIS THEMIS2 THRB TIMP2 TIPARP TLR2 TLR4 TMCC3 TMEM106A TMEM131L TMEM156 TMEM236 TMEM255B TMX4 TNFAIP2 TNFAIP8 TNFRSF1A TNFRSF21 TNFSF13 TNFSF8 TNRC18 TNRC6C TNS1 TNS3 TOX TPCN1 TPD52 TPD52L2 TPK1 TRAF3IP3 TRANK1 TRAT1 TRERF1 TRIO TRPM2 TRPS1 TSC22D1 TSPAN4 TSPAN5 TSPYL2 TTC19 TTC33 TTC39B TTC39C TTL TTN TTYH3 TUBA1B TXK TYMP TYROBP UACA UBASH3A UBE2E2 UBL3 UGGT2 UHRF2 ULK2 UNC13B UNC93B1 USP6NL UXS1 VPS13A VSIG4 WASHC4 WBP1L WDFY2 WDFY3 WDFY4 WLS XPO6 XYLT1 YPEL1 ZAP70 ZBED4 ZBTB25 ZBTB38 ZC3H6 ZC3HAV1 ZEB1 ZEB2 ZFHX3 ZFYVE28 ZHX2 ZMIZ1 ZNF100 ZNF507 ZNF516 ZNF532 ZNF710 ZNF827 ZNF831 ZSWIM6 ZYX

Column: mmc4.xlsx-Myofibroblast_SN_DEGs-Gene
Genes (530): ABCA10 ABCA8 ABCA9 ABCC4 ABCG2 ABI3BP ACSM3 ACTC1 ACTG2 ACTN4 ADAM12 ADAM22 ADAM28 ADAMTS19 ADAMTS5 ADAMTSL3 ADARB1 ADCY2 ADD3 ADGRL3 ADH1B AFF3 AGTR1 AHR AHRR AKAP6 ALCAM ALDH1A2 ANGPTL1 ANK3 ANO4 ANO6 ANPEP ANXA1 ANXA2 AOX1 APBA1 APOD ARHGAP18 ARHGAP20 ARHGAP24 ARHGAP26 ARHGAP28 ARHGAP29 ARHGAP42 ARHGEF10L ARHGEF3 ARID5B ARK2C ATP2B1 ATP8A2 ATP8B1 ATRNL1 AXIN2 BCAR3 BCAT1 BCL2 BDKRB2 BMP2 BMP5 BMP7 C1R C3 C7 CAB39L CACNA1C CACNA1D CACNB2 CADM2 CALCRL CAMK2G CARMIL1 CATSPERB CBLB CCDC102B CCDC178 CCDC69 CD34 CD40 CDH11 CELF2 CEP85L CFD CHN1 CHRM2 CHRM3 CHSY3 CILP CKB CLSTN2 CLU CNIH3 CNN1 CNTN3 CNTN4 COL14A1 COL19A1 COL21A1 COL24A1 COL27A1 COL3A1 COL4A1 COL4A2 COL4A3 COL4A4 COL7A1 CPE CPEB2 CSMD3 CSRP1 CST3 CYB5A CYRIA CYYR1 DAAM1 DACH1 DAPK1 DCLK1 DES DGKH DGKI DHRS3 DIPK2A DLGAP1 DNM3 DOCK10 DOCK4 DOCK5 DOK5 DOK6 DPT DSCAML1 DTNA DYNC1I1 EBF1 EDAR EDIL3 EEF2K EFEMP1 ELN EML1 ENOX1 ENPP2 ENTPD1 EPAS1 EPHA5 EPHB1 EPSTI1 ETS2 EXOC6 EXPH5 EYA4 F3 FAM135B FAM162B FAM89A FBLN2 FBLN5 FBN1 FBXO34 FGF13 FGF9 FHIP1A FHOD3 FIGN FLNB FN1 FOXF1 FOXP2 FRMD4A FXYD6 FYN GALNT15 GALNT18 GALNTL6 GAS1 GASK1B GCNT1 GFRA1 GJA1 GLCCI1 GLIS1 GLP2R GLUL GNA14 GPC6 GPD1L GPR137B GPX3 GRAMD2B GRID2 GRIK2 GRM8 GSN GUCY1A2 HAAO HACD1 HECW1 HHAT HHIP HIF1A HIPK2 HMGCLL1 HOMER1 HPGD HPSE2 HSD17B2 HSPB8 HSPG2 IDH1 IFITM3 IGF1 IGFBP4 IGFBP6 IL15 IL1R1 IL1RAPL1 IL33 IL4R IMPA2 IRAG1 ITGA1 ITGA10 ITGA11 ITGA8 ITGA9 ITIH5 ITPKB ITPR1 JPH2 KANK1 KCNB1 KCNK2 KCNQ5 KHDRBS2 KHDRBS3 KIAA1549 KRT8 L3MBTL4 LAMA2 LAMA3 LAMA4 LAMC1 LAMC3 LDLRAD3 LEF1 LEPR LGR4 LIMA1 LIMS1 LINGO2 LMO3 LRIG1 LRIG3 LRMDA LRRC3B LRRC4C LRRTM4 LSP1 MAMDC2 MAN2A1 MAPRE2 MATN2 MBOAT2 MCF2L2 MCOLN3 MCTP2 MERTK MFAP4 MGAT5 MGLL MGP MICAL2 MID1 MMP16 MOXD1 MPHOSPH6 MPP7 MRTFA MSI2 MSR1 MTUS1 MTUS2 MUSK MYL9 MYOC MYOF MYOM1 NALCN NALF1 NAV2 NAV3 NBL1 NBPF3 NCAM1 NCKAP1L NCOA7 NDE1 NDNF NEDD4L NEGR1 NELL2 NFASC NFIB NFKBIZ NIBAN1 NID2 NIPAL2 NISCH NKD1 NLGN4X NLGN4Y NLRP1 NOS1AP NPAS3 NR4A1 NREP NRG1 NRG2 NRXN1 NT5DC3 NTF3 NTM NTRK3 OBSCN OSR2 P2RX1 PACRG PAG1 PAPPA PCDH11X PCED1B PCLO PCOLCE2 PCP4 PCSK2 PDE1A PDE1C PDE3A PDE7B PDGFC PDGFD PDGFRB PDIA5 PDLIM5 PDZD2 PDZRN4 PGM2L1 PGM5 PHACTR2 PHKA1 PID1 PITX1 PLAGL1 PLAT PLCB4 PLCL1 PLEKHA6 PLEKHH2 PLOD2 PLPPR4 PLXDC2 PLXNA2 PLXNA4 PODN PON3 POSTN POU6F2 PPP1R13B PPP1R9A PRDM1 PRDM6 PRELP PRKCA PROM1 PRSS23 PRTG PTCH1 PTGFR PTGIS PTGS1 PTK7 PTPN11 PTPN14 PXDC1 PYGB QSOX1 RAI14 RAPH1 RARB RARRES1 RASA3 RASGRF2 RASSF4 RBFOX1 RBFOX3 RBMS3 RCSD1 REEP1 RFTN1 RGS2 RHOB RHOBTB1 RNF144A RNF157 RNF217 ROR1 RORB RPS6KA6 RTN4 RUNX1 RUNX2 RYR2 SACS SAMD5 SAMHD1 SCARA5 SCN7A SDK2 SEMA3C SEMA4D SEMA6A SEPTIN11 SERINC5 SERPINA3 SGCD SGCZ SH3BP5 SHB SIDT1 SLC12A2 SLC14A1 SLC1A3 SLC39A14 SLC44A1 SLC49A4 SLC4A4 SLC6A6 SLC7A8 SLIT2 SLIT3 SMAD9 SMAP2 SMTN SORBS1 SORBS2 SORCS2 SOX4 SOX5 SOX6 SPATA6L SPEG SPOCK1 SPSB1 SRGAP1 SRPX2 ST6GALNAC5 STON1 STOX1 STXBP5L STXBP6 SULF1 SUSD1 SVEP1 SVIL SYNM SYT1 SYTL2 SYTL3 TACC2 TACR3 TAFA2 TBC1D4 TBL1X TBX2 TBX3 TBXAS1 TC2N TCF21 TDRP TENM2 TGFBI TGFBR2 THBS1 THBS2 THSD4 TIAM1 TJP2 TLN2 TMEM108 TMEM132C TMEM204 TMOD1 TMTC4 TNFRSF21 TNIK TNXB TOX TPM2 TRPA1 TRPC3 TRPC6 TSPAN9 TTN TUSC3 TWIST2 TXNRD1 UAP1 UBR4 UNC5B USP6NL VAV2 VCAN VEGFC VIPR2 VIT WDR27 WNT4 WNT5A WNT5B WWC2 YPEL2 ZFHX4 ZFP36L2 ZFPM2 ZNF385B ZNF532 ZNF536 ZNF711 ZNF804A

Column: mmc4.xlsx-Peri-urothelial_FB_SN_DEGs-Gene
Genes (243): ACSM3 ACTA2 ACTC1 ACTG2 ACTN1 ACTN4 ADAM12 ADAM19 ADAMTS9 ADARB1 ADGRL3 AKAP6 ANKRD33B ARHGAP28 ARHGAP29 ATP2B4 ATP8B1 BAG2 BAMBI BASP1 BDKRB2 BMPER BRINP3 CACNA1C CACNA1H CADM2 CALM1 CAMK2G CASQ2 CAV1 CAV2 CCDC178 CCDC68 CD34 CD44 CDKN1C CDYL2 CHRM3 CKB CNN1 CNTN4 COL19A1 COL21A1 COL24A1 COL4A2 CORO1C CPXM2 CREB3L1 CREB5 CRISPLD2 CSMD2 CSMD3 CSRP1 CTPS1 CTSC DAB2IP DACH1 DES DLGAP1 DSTN DTNA DYNC1I1 ECE1 EDIL3 ELN EML1 ENOX1 EPHB1 EPSTI1 ERN1 EXOC6 F3 FARP1 FAT3 FGF13 FHL1 FHL2 FHOD3 FILIP1 FILIP1L FLNA FLNB FN1 FRMD4A FST GALNS GALNT17 GAS1 GCNT1 GJC1 GLIS1 GLP2R GPM6B GPR137B GRIP1 GRK5 HPSE2 HS6ST2 HSD17B14 HSD17B2 HSPB8 HSPG2 IGSF9B IL1RAPL1 IL33 IL4R ILK IMPA2 IQCJ-SCHIP1 ITGA1 ITGA8 ITGA9 ITPKB JPH2 KCNB1 KCNK2 KCNMA1 KCNQ5 KIAA1217 KLHL23 KSR1 L3MBTL4 LAMA3 LAMA4 LAMC3 LBR LIMS2 LSAMP LSP1 MAGI1 MAT2A MCAM MCF2L2 MCTP2 MEF2C MICAL3 MID1 MPP7 MSRB3 MUSK MYH11 MYH9 MYL9 MYOCD MYOM1 NALF1 NBPF3 NCALD NCKAP1L NEXN NIBAN1 NIPAL2 NPAS3 NRG1 NT5DC3 NTNG1 OSR2 P2RX1 PALM2AKAP2 PAPPA PCDH11Y PCLO PCP4 PDE3A PDE3B PDGFD PDLIM5 PDLIM7 PDPN PFKP PGM5 PHACTR2 PILRA PKNOX2 PLAGL1 PLAT PLCD4 PLEKHO1 PLXNA2 PON3 POU6F2 PRDM1 PRIMA1 PRLR PRSS23 PRUNE2 PTGIS PTGS1 PTPN11 PYGB RBFOX3 RBPMS2 REEP1 RERG RGS2 ROBO1 RUNX2 RYR2 RYR3 S1PR3 SACS SCUBE1 SEMA3A SEMA3C SLC1A2 SLC23A2 SLC8A1 SMTN SORBS1 SORBS2 SORT1 SPEG ST6GALNAC3 STAMBPL1 STK24 STON1 STON1-GTF2A1L STXBP5L SVIL SYNM SYNPO2 TACC2 TAFA2 TAGLN TBC1D1 TBX2 TES THSD4 TIPARP TMEM108 TMOD1 TNFRSF21 TPM1 TPM2 TRABD2B TRHDE TRPC3 TTLL7 VCL VIT WNT4 ZNF536 ZNF804A

Column: mmc4.xlsx-Lamina_propria_FB_SN_DEGs-Gene
Genes (307): A2M ABCA9 ABCC4 ABTB2 ACKR3 ACTA2 ACTC1 ACTG2 ACTN1 ACTN4 ADAM19 ADAMTS12 ADAMTS5 ADAMTS9 ADAMTSL1 ADARB1 ADCY5 ADGRG2 ADH1B AFF3 AKAP6 AMOTL1 ANK3 ANKS1B APBB1IP ARHGEF9 ASAP1 ATP2A2 BAG2 BMP5 C3 CACNA1C CACNA1H CACNB2 CAMK2G CAV2 CCDC80 CD248 CD34 CDH11 CDK6 CEP85L CERS6 CFD CHKA CHRM2 CHRM3 CKB CLDN11 CNKSR3 CNN1 CNST CNTN1 CNTN3 COL19A1 COL21A1 COL24A1 COL4A2 COL4A5 COL4A6 CREB5 CSF1 CSGALNACT1 CSRP1 CTPS1 CYP4B1 CYP4X1 DAB2IP DBN1 DCLK1 DCN DDR2 DES DGKH DMD DNER DNM1 DOCK5 DTNA DYNC1I1 EBF2 EFEMP1 EFHD1 EHBP1L1 EMILIN2 ENAH ENOX1 ENTPD1 EPHA6 EPHA7 EPHB1 EPM2A EXOC6 FAT3 FBLN2 FBN1 FBXO32 FGFR2 FHOD3 FILIP1 FILIP1L FLNA FLNB FLRT2 FN1 FNBP1 FRMD3 FSTL1 GALNT15 GAS1 GCNT1 GFOD1 GFPT2 GFRA1 GJC1 GLP2R GNAI1 GPNMB GPRC5A GPX3 GRIP1 GSN HACD1 HIPK2 HPSE2 HSD17B7 HSPB8 HTRA3 IGFBP6 IGSF10 IL18 IL1RAPL1 IL4R ILK INPP4B IQCJ-SCHIP1 IRAG1 ISLR ITGA1 ITGA5 ITGA8 ITGBL1 ITIH5 ITM2A ITPKB ITPR3 JPH2 KCNB1 KCNMA1 KCNQ5 KLF4 KLHL5 LAMA4 LBR LIMS2 LMOD1 LRIG1 LRP5 LRRC2 LRRFIP1 MACROD2 MAGI1 MAML3 MARK1 MASP1 MAT2A MCAM MCTP2 MCUB MEDAG MEF2C MFAP5 MGAT5 MICAL2 MICAL3 MMP14 MMP2 MPP7 MSRB3 MYH11 MYH9 MYL9 MYLK MYOCD MYOM1 NALF1 NBEA NCKAP1L NEDD4L NGF NOX4 NPAS3 NPR1 NRP2 NT5DC3 NTM NTN4 NTNG1 OLA1 OSBPL10 P2RX1 PALLD PAMR1 PARM1 PAWR PCDH7 PCOLCE2 PCP4 PDE1C PDE3B PDE4D PDE7A PDE7B PDGFC PDLIM3 PDLIM5 PDLIM7 PDZRN3 PGD PGM5 PI16 PIEZO1 PIEZO2 PLA2G2A PLCB4 PLEKHO1 PPFIA2 PPP1R12A PPP1R13B PPP1R9A PRKACB PRUNE2 PTGS1 PYGB RAMP1 RANBP17 RARB RASAL2 RASSF4 RBFOX3 RBPMS RBPMS2 RCAN2 REEP1 RFTN1 RGMA RGS2 RGS22 RNF150 RNF180 RSPO3 RYR2 RYR3 S100A10 SCARA5 SDCBP SEMA3A SEMA5A SESTD1 SFRP2 SHC3 SLC41A2 SLC8A1 SLPI SMTN SNED1 SOD3 SORBS1 SORBS2 SORCS1 SORT1 SOX6 SPEG SPON1 ST6GALNAC3 ST8SIA1 STON1 STON1-GTF2A1L STOX2 STXBP5L SVIL SYNE3 SYNM SYNPO2 TAGLN TANC1 TBC1D1 TEAD3 TES THSD4 THSD7A TIMP1 TMEM108 TMTC2 TNIK TNXB TPM1 TPM2 TPM4 TTLL7 TUSC3 UAP1 UGDH VCL VIT ZDHHC14 ZNF385B

Column: mmc4.xlsx-Intra-muscular_FB_SN_DEGs-Gene
Genes (415): ABCA6 ABCA9 ABCC4 ABI3BP ACOT11 ACSS3 ACTA2 ACTC1 ACTG2 ACTN1 ACTN4 ADAM19 ADAMTS12 ADAMTS3 ADAMTS5 ADAMTS9 ADARB1 ADCY5 ADCYAP1R1 ADD3 ADGRG4 ADGRL2 ADH1B ADRA1A AFF3 AHR AKAP1 AKAP6 ALCAM ALDH1A1 AMOTL1 AMPH ANGPT1 ANK3 ANXA1 AOC3 AOPEP ARHGAP20 ARHGAP28 ARRDC3 ASB13 ASB5 ASPA ATL2 ATP1A2 ATP2B4 B3GALNT2 BAG2 BCAT1 BCR BICC1 BICD1 BMP4 C1R C3 C7 CA8 CACNA1H CACNB2 CAMK2G CAP2 CARMIL1 CASQ2 CASZ1 CATSPERB CAV1 CAV2 CC2D2B CD9 CDH11 CDH20 CDK6 CELF2 CEP85L CGNL1 CHRM2 CHRM3 CILP CKB CLSTN2 CNKSR2 CNKSR3 CNN1 CNTN1 CNTN3 CNTN4 CNTNAP3B COL14A1 COL19A1 COL21A1 COL4A3 COL4A4 COL4A5 COL4A6 COL5A3 CORO1C CPXM2 CRIM1 CSRP1 CTPS1 CYP7B1 DAB2IP DACH1 DCLK2 DES DGKB DGKG DIPK1A DMD DNAJC1 DNER DOCK5 DPT DPY19L2 DSTN DTNA DYNC1I1 DYSF EDNRA EHBP1L1 ENAH ENTPD1 EPAS1 EPB41 EPHA6 EPHA7 EPHB1 EPM2A ETS2 ETV1 EXOC6 EYA4 F3 FAM110B FAT3 FBLN1 FBLN5 FBXO32 FGF14 FGFR2 FHOD3 FIBIN FIGN FILIP1 FLNA FLNB FN1 FNBP1 FOXF1 FRY FZD6 GALNT15 GALNT17 GALNT18 GASK1B GCNT1 GFRA1 GJC1 GLP2R GLRX GNAL GNG7 GPC4 GPC6 GPNMB GRAMD2B GRIK1 GRIP1 GTSF1 HACD1 HIPK2 HNMT HPSE2 HS3ST1 HSD17B6 HSPB8 HSPG2 IFT81 IGSF10 IGSF9B IL16 IL1RAPL1 IL3RA IL4R ILK IMPA2 INPP4B IQCJ-SCHIP1 IRAG1 ITGA1 ITGA5 ITGA8 ITGA9 ITIH5 ITPKB JPH2 KCNMA1 KCNN2 KCNN3 KCNQ5 KIAA1671 KIAA1958 KLHL13 KLHL23 KLHL5 L3MBTL4 LAMA2 LAMA3 LAMA4 LAMB1 LAMC3 LBR LDLRAD3 LIMS2 LMCD1 LMOD1 LPP LRMDA LRP5 LRRFIP1 LTBP1 MACROD2 MAGI1 MAP3K5 MAT2A MATN2 MBP MCAM MEF2C MGAT5 MGP MICAL3 MICALL1 MN1 MPP7 MROH7 MSRB3 MTCL1 MYH11 MYH9 MYL9 MYLK MYOC MYOCD MYOM1 NALF1 NCKAP1L NCOA7 NCS1 NDE1 NEDD4L NEDD9 NEGR1 NFASC NFKBIZ NIBAN1 NID2 NRP2 NRXN3 NT5DC1 NT5DC3 NTNG1 OLA1 OSBPL10 P2RX1 PALLD PAPSS2 PARM1 PAWR PCDH7 PCOLCE2 PCP4 PCSK5 PDE1A PDE1C PDE3A PDE3B PDE4D PDE9A PDGFC PDLIM3 PDLIM5 PDLIM7 PDZD2 PER3 PFKP PGM5 PID1 PIEZO1 PIEZO2 PITX1 PLCB4 PLCD4 PLCXD3 PLD5 PLEKHA6 PLEKHO1 PLPP1 PLXDC2 PLXNA2 PODN PPARGC1B PPFIA2 PPP1R12A PPP1R13B PPP1R9A PPP2R2B PPP2R3A PRDM6 PRKACB PRR16 PRUNE2 PTGER3 PTGS1 PYGB QSOX1 RAB23 RAI14 RAMP1 RANBP3L RASSF3 RBFOX3 RBPMS2 REDIC1 REEP1 RHOBTB3 RIC3 RIN3 RIPOR3 RNF150 RNF180 ROBO2 RPS6KA5 RSPO3 RUNX2 RYR2 RYR3 SACS SAMHD1 SBSPON SCN7A SEMA3A SEMA5A SEMA6A SERPINA3 SFMBT1 SFRP2 SGCD SHANK2 SHC3 SLC22A15 SLC2A13 SLC44A1 SLIT2 SLMAP SMAP2 SMTN SNX25 SORBS1 SORBS2 SORCS1 SORT1 SOX6 SPEG SPOCK1 SPON2 SPRY1 SPRY2 SRPX2 ST6GALNAC3 STEAP2 STK17B STK32A STON1-GTF2A1L STOX2 STXBP5L STXBP6 SVEP1 SVIL SYNJ2 SYNM SYNPO2 TACC2 TAFA2 TAGLN TANC1 TBC1D1 TBC1D4 TBX20 TC2N TEAD3 TES TGFBR2 THSD4 TLN2 TMEM108 TMEM144 TMOD1 TNIK TNS1 TPM1 TPM2 TPM4 TRAF5 TSC22D1 TSPAN14 TSPAN15 TSPAN2 TTLL7 USP6NL VCL VGLL3 VIT ZFP36L2 ZSWIM5

Column: mmc4.xlsx-Fibroblast_CXCL14hi_SN_DEGs-Gene
Genes (338): A2M ABCA10 ABCC4 ABTB2 ACSL1 ACTA2 ACTC1 ACTG2 ACTN1 ACTN4 ADAMTS1 ADAMTSL1 ADCY3 ADCY5 AFF3 AKAP6 AMOTL1 ANK2 ANK3 ANKFN1 ANPEP APOD APOL3 ARHGAP28 ARHGEF9 ATP1B3 B3GLCT BAG2 BANK1 C11orf96 C1QTNF1 CACNA1C CACNA2D3 CACNB2 CAMK2G CASP9 CDC42EP4 CDK6 CEP85L CFAP69 CHRM2 CHRM3 CHSY1 CKB CLSTN2 CNKSR3 CNN1 CNTFR CNTN1 CNTN3 COL12A1 COL19A1 COL21A1 COL4A5 COL4A6 COL8A1 CORO1C CORO2B CPE CREB5 CSGALNACT1 CSRP1 CTH CTPS1 CXCL14 DAB2IP DCLK1 DEPP1 DEPTOR DES DHRS3 DMD DSCAML1 DSTN DTNA EBF2 EBF3 EGFR ELL2 ENAH ENOX1 ENTPD1 EPB41L3 EPHA6 EPHA7 EXOC6 EYA2 FAT3 FBLN2 FBXO32 FGF10 FGF7 FHOD3 FILIP1 FLNA FLNB FN1 FNBP1 FOS FOXF1 FRY FSTL3 FZD4 GADD45B GALNT17 GASK1A GCNT1 GFPT2 GJC1 GNAI1 GOLGA8B GPC3 GPX3 GREB1L GRIP1 HEYL HPGD HPSE2 HSPB8 ID2 IGF1 IGFBP4 IGFBP7 IL13RA1 IL1RAPL1 ILK IMPA2 INPP4B IQCJ-SCHIP1 IQSEC1 IRAG1 ITGA1 ITGA5 ITGA8 ITGB8 ITIH5 ITPKB ITPR1 JPH2 JUNB KAZN KCND2 KCNMA1 KCNQ5 KLHL13 KLHL23 KLHL5 LBR LHFPL6 LIMCH1 LIMS2 LMOD1 LONRF2 LPAR1 LRCH2 LRIG1 LRP5 LRRFIP1 MACROD2 MAMLD1 MCAM MCTP2 MEDAG MEF2C MEGF6 MFAP5 MGP MICAL3 MPP7 MPZL1 MSR1 MSRB3 MT1E MT1M MT1X MT2A MYH11 MYH9 MYL9 MYLK MYOCD NABP1 NALF1 NAMPT NBEA NCAM1 NCKAP1L NDE1 NEDD4L NFIL3 NIBAN1 NNMT NOX4 NR4A1 NR4A2 NR4A3 NRP1 NRP2 NT5DC3 NTNG1 NTRK2 OSBPL10 P2RX1 PALLD PARM1 PCDH7 PCP4 PDE10A PDE3B PDE4D PDE7B PDGFC PDGFRL PDLIM3 PDLIM5 PDLIM7 PDPN PER3 PGM5 PIEZO1 PIEZO2 PITPNM2 PKDCC PLA2G2A PLAC9 PLCB4 PLCL2 PLEKHO1 PLXNA1 PLXNA2 PPM1L PPP1R12A PPP1R13B PPP1R9A PRDM6 PRDX6 PRMT9 PROCR PRRX1 PRRX2 PRUNE2 PTGS1 PTPN14 PYGB RAMP1 RANBP17 RARB RARRES1 RASSF3 RBFOX3 RBPMS2 RCAN2 REEP1 RGMA RHOJ RIC3 RNF150 ROR2 RYR2 RYR3 SCARA5 SCD5 SCN7A SDK1 SEMA3A SEMA3E SERPINF1 SH3BP5 SLC16A12 SLC19A2 SLC2A3 SLC39A14 SLC7A2 SLC7A6 SLC8A1 SLMAP SMAD3 SMOC2 SMTN SNED1 SNX27 SORBS2 SORCS1 SORT1 SOX6 SPEG SPOCK1 ST6GALNAC3 ST8SIA1 STAMBPL1 STEAP4 STK17B STON1 STON1-GTF2A1L STOX2 STXBP5L STXBP6 SVIL SYBU SYN3 SYNE3 SYNJ2 SYNM SYNPO2 SYT1 TAGLN TANC1 TBC1D1 TBX18 TES THBS1 THSD4 THSD7A TIMP3 TIPARP TJP2 TMEM108 TMEM150C TMTC1 TMTC2 TNIK TPM1 TPM2 TPM4 TRAF5 TTLL7 TTPAL TUSC3 TWIST2 TXLNG UAP1 VCAN VCL ZBTB7C ZNF331 ZNF385B ZNF385D ZNF519
